Source: Rummagene, which extracts columns of genes from supplementary tables. Genes are given as human symbols even where the study used another organism, and not in the table's order.

Genes (1382): A2ML1, A4GALT, ABAT, ABCA7, ABCA9, ABCB1, ABCC2, ABHD6, ABLIM2, ABLIM3, ACAT2, ACE2, ACKR3, ACOX2, ACSL1, ACSL4, ACSS1, ACTG1, ADAM8, ADAMTS9, ADAMTSL1, ADCY6, ADCY7, ADD2, ADD3, ADGRE2, ADGRF1, ADGRF4, ADGRG1, ADGRG2, ADGRV1, ADH1A, ADH1C, ADH6, ADIRF, ADM, ADRA1B, ADSS1, ADSS2, AFAP1L2, AGR2, AGT, AHCTF1, AHNAK, AIDA, AIF1L, AKT3, ALDH1A3, ALDH1L2, ALDH2, ALDOA, ALPP, AMOTL1, AMY1C, ANGEL2, ANGPTL4, ANKRD13A, ANKRD18A, ANKRD22, ANKRD36B, ANKS1B, ANO1, ANP32E, ANPEP, ANXA1, ANXA3, AOPEP, AOX1, AP1M2, APCDD1, APH1A, APMAP, APOBEC2, APOL1, APOL3, APOL6, APP, AQP3, AREG, ARFGEF3, ARG2, ARHGAP18, ARHGAP23, ARHGAP25, ARHGEF10L, ARHGEF4, ARMC9, ARMCX3, ARNT, ARRDC4, ARSJ, ARVCF, ASAH1, ASAP1, ASIC1, ASPM, ATL1, ATP10A, ATP10B, ATP13A4, ATP2B4, ATP6AP1, ATP6V0C, ATP6V1B1, ATP8B2, ATP8B3, ATP9A, AZGP1, AZI2, B2M, B3GALT4, B3GNT3, B4GALT4, B4GALT5, BACH1, BACH2, BAG1, BAX, BBOX1, BCAN, BCAT1, BCHE, BCL11A, BCL6, BEND5, BEX3, BHLHE41, BHMT2, BID, BIN1, BIRC3, BMF, BOLA3, BPGM, BSPRY, BTBD16, BTG1, C11orf52, C17orf67, C1R, C1RL, C1S, C1orf21, C1orf56, C2, C3, C3orf18, CA12, CA13, CA2, CACYBP, CALHM3, CALM1, CALY, CAMK2B, CAMK2D, CAMK2G, CAPN12, CAPN6, CAPRIN2, CASP10, CASP8, CAST, CATSPERE, CATSPERT, CBLB, CBX2, CBX7, CCDC80, CCDC88A, CCL20, CCL28, CCN2, CCND1, CCND2, CCNG2, CCPG1, CD24, CD247, CD33, CD46, CD53, CD55, CD59, CD70, CD82, CD9, CD99L2, CDC42EP2, CDC6, CDCA7, CDH1, CDH13, CDH2, CDKN1C, CDKN2D, CDKN3, CDR2L, CDT1, CEACAM1, CEACAM3, CEACAM6, CEACAM7, CELSR2, CEMIP, CENPH, CEP170, CEP350, CERS6, CES1, CES2, CFAP251, CFAP70, CFB, CFH, CFHR1, CFHR3, CFI, CFL1, CFLAR, CGAS, CGREF1, CHD1L, CHGB, CHI3L1, CHI3L2, CHPT1, CHST2, CKS1B, CLCA4, CLDN1, CLDN4, CLDN7, CLDN8, CLEC2B, CLGN, CLIC2, CLIC3, CLINT1, CLIP1, CLIP4, CLU, CMKLR2, CMTM4, CNGA1, CNKSR3, CNNM4, COA6, COL13A1, COL16A1, COL19A1, COL4A6, COL7A1, COL8A1, COQ8A, COQ9, CORO6, COXFA4L3, CPAMD8, CPD, CPE, CPM, CPNE4, CPNE7, CPNE8, CPQ, CPS1, CPVL, CRABP2, CREB3L4, CREB5, CRIP2, CRLS1, CROT, CRYBG2, CSF1R, CSNK1D, CSRP2, CST3, CST5, CST6, CTNNAL1, CTNND1, CTSD, CTSF, CTSH, CTSK, CTSS, CTSV, CXADR, CXCL1, CXCL14, CXCL2, CXCL3, CXCR4, CXXC5, CYB561, CYB5R1, CYBA, CYBRD1, CYP3A4, CYP3A5, CYP3A7, CYP4F12, CYP4F2, CYP4F3, CYP4F8, CYP4X1, CYP4Z1, DAB2IP, DAG1, DAPK1, DAPP1, DARS2, DCAKD, DCN, DCP1B, DDAH2, DDR1, DEFB1, DEGS1, DEPDC7, DEPP1, DESI2, DGCR2, DGKD, DGKH, DGLUCY, DHCR24, DHRS3, DIO2, DLG3, DMBT1, DNAH14, DNAH2, DNAI4, DNAJB1, DNAJB12, DNAJB2, DNAJB6, DNER, DNM2, DOCK10, DOCK11, DOCK3, DOCK4, DOCK8, DOK4, DOK7, DPYSL2, DQX1, DSC2, DSCC1, DSG3, DST, DTWD1, DUSP23, DUSP5, DUSP6, DYRK3, E2F1, E2F2, EDEM3, EDN1, EEIG1, EFNA1, EGLN3, EHF, EIF4A2, ELF3, ELL2, EMP1, EMP2, ENAH, ENC1, ENPP4, ENTPD3, ENTREP3, EPB41L1, EPB41L4A, EPCAM, EPDR1, EPHB2, EPN3, EPS8L1, ERBB2, ERBB3, EREG, ERO1B, ERVW-1, ESYT2, ETV1, ETV5, EVI2A, EVI2B, EVL, EXO1, EXOSC3, EYA2, EZR, F2R, F3, F5, FA2H, FABP5, FAIM, FAM111B, FAM13B, FAM171B, FAM3C, FAM43A, FAM86B1, FAM9B, FANCE, FANK1, FASLG, FBXO32, FBXW10, FDCSP, FDPS, FEZ1, FGFR1, FGFR3, FGG, FGL1, FGR, FJX1, FKBP1B, FKBP4, FKBP7, FLI1, FLRT2, FLRT3, FLVCR1, FMN1, FN1, FOLR1, FOXA1, FOXA2, FOXC1, FOXO1, FRAS1, FRK, FRY, FSIP1, FSTL1, FUCA1, FUT1, FUT3, FUT5, FXYD3, FYB1, FYN, FZD10, FZD8, GAA, GABARAPL1, GABRA2, GABRP, GALNT14, GALNT15, GAREM1, GAS1, GBP3, GBP4, GCNT3, GDA, GDF15, GDPD3, GFI1, GFOD1, GFPT2, GHR, GIMAP8, GIPC1, GJA1, GJB2, GJE1, GK, GLIPR1, GLRX2, GNAS, GNAZ, GNB4, GNG11, GNPAT, GOLGB1, GON4L, GPATCH4, GPNMB, GPRC5A, GPRC5C, GRB10, GRB14, GREB1, GRHL1, GRHL2, GRN, GSDMB, GSDME, GSN, GSTA4, GSTO2, GULP1, H2AC20, H2BC1, H3C4, HACD2, HARS2, HAS3, HBEGF, HCAR3, HDAC10, HEATR1, HERC6, HES4, HEXA, HEXIM1, HEY1, HFE, HHIPL2, HIVEP2, HLA-A, HLA-B, HLA-C, HLA-DQA1, HLA-E, HLA-F, HLA-G, HM13, HMGA2, HMGB3, HMGN5, HMOX1, HOMER2, HOXA9, HPDL, HPRT1, HPS5, HS3ST3A1, HS6ST1, HSD11B1, HSD11B2, HSD17B2, HSP90AA1, HSPA1A, HSPB1, HSPB3, ID1, ID2, ID3, IDH1, IDH2, IDI1, IDO1, IFI16, IFI27, IFI44, IFI44L, IFIT2, IFNE, IFNGR1, IGFBP2, IGFBP3, IGFBP6, IL13, IL15, IL18R1, IL1A, IL1RN, IL27RA, IL33R, IL6R, ILRUN, ING5, INHBA, INHBB, INPP1, INSIG1, INSL4, INTS7, IP6K3, IRF1, IRS2, ITGA1, ITGA10, ITGB6, ITM2C, ITPRIP, IVNS1ABP, JAM3, KCNG1, KCNJ15, KCNJ16, KCNJ2, KCNK15, KCNK5, KCNMB2, KCTD4, KDM4D, KDR, KHDC4, KHDRBS3, KIAA0040, KIF13B, KIF1C, KIRREL1, KITLG, KIZ, KLF15, KLHDC4, KLHDC8B, KLHDC9, KLHL12, KLHL7, KLK10, KLK11, KLK5, KLK6, KLK7, KLK8, KLRC1, KLRC2, KLRC3, KLRC4, KRT13, KRT14, KRT15, KRT16, KRT17, KRT18, KRT23, KRT33A, KRT4, KRT6B, KRT8, KRT81, KRT83, KYNU, L3HYPDH, LAMA4, LAMB1, LAMB2, LAMC1, LAMP1, LAMP2, LAPTM4A, LAPTM5, LAT2, LBR, LCAT, LCN2, LCP1, LDAF1, LDHA, LDHB, LEAP2, LEMD1, LEPR, LFNG, LGALS3, LGALS9, LGTN, LHFPL2, LHPP, LHX4, LIFR, LIPG, LIPH, LITAF, LIX1L, LLGL2, LMO7, LMX1B, LONRF1, LOX, LPAR3, LPAR5, LPCAT4, LPIN1, LRATD1, LRATD2, LRIG1, LRP11, LRP4, LRP8, LSM6, LSR, LSS, LTB4R, LTBP1, LURAP1L, LYAR, LYPD3, LYPLAL1, LYST, MAFB, MALL, MAN2B2, MAOA, MAOB, MAP3K13, MAP3K20, MAPK13, MARCKSL1, MARK1, MARVELD3, MATN2, MBOAT1, MCTP1, MDM2, MDM4, MED18, MELTF, MEST, METRNL, MFGE8, MFSD1, MFSD2A, MGAT5B, MGP, MIA, MIA3, MICU3, MID1, MISP, MIX23, MLKL, MLLT3, MLLT6, MMP13, MMP14, MMP19, MMP28, MMP7, MND1, MNMIP1, MPP1, MPZL2, MRPL24, MRPS14, MRPS6, MSMB, MSMO1, MSRB3, MST1, MT1A, MT1B, MT1E, MT1G, MT1H, MT1M, MT1X, MT2A, MTHFD2L, MTMR1, MTMR11, MTSS1, MUC1, MUC16, MUC20, MYD88, MYLIP, MYO5B, N4BP2L1, NAMPT, NANP, NANS, NAT1, NBPF11, NBPF3, NCF2, NDRG2, NDUFAF4, NEBL, NECTIN2, NECTIN4, NEK2, NET1, NEXN, NFE2, NFE2L1, NFIL3, NFKBIA, NFYB, NGEF, NGFR, NHERF1, NHSL3, NLE1, NME7, NOTCH1, NPEPPS, NPL, NPR3, NQO1, NR1D1, NR1H3, NR3C2, NR4A2, NRBP2, NRP1, NRP2, NSL1, NT5C2, NT5E, NTF3, NTN1, NTN4, NTPCR, NUDT3, NUDT4, NUF2, NUP210, NUP98, NXT1, OCLN, ODC1, OLFM4, OPALIN, OSBP2, OSBPL2, OSBPL6, OSMR, OSTF1, OTUD7B, OVOL1, OVOL2, P3H2, P4HA2, PADI1, PADI2, PAG1, PAGR1, PAK1IP1, PAPLN, PAQR5, PAQR6, PARP1, PARP9, PBK, PBLD, PCCB, PCDH7, PCDH9, PCDHA11, PCDHB11, PCDHB14, PCDHB4, PCDHB9, PCDHGB2, PCK2, PCLAF, PCOLCE2, PCSK1, PDAP1, PDCD5, PDE3B, PDE4DIP, PDGFRL, PDSS1, PDZD2, PDZK1IP1, PERP, PF4, PFDN2, PGBD5, PGK1, PGM2L1, PHGDH, PHLDA1, PHLDA2, PI3, PINK1, PKM, PKP2, PLA2G10, PLA2G4A, PLA2R1, PLAAT2, PLAAT3, PLAAT4, PLAG1, PLAT, PLAU, PLCE1, PLCG2, PLCL1, PLEK2, PLEKHA2, PLEKHA6, PLEKHA7, PLEKHB1, PLEKHG4, PLGRKT, PLK2, PLLP, PLPP3, PLS1, PLSCR1, PLXDC2, PMEPA1, PMVK, PNPLA7, PNRC1, PODXL, POGK, POLG2, POLR1B, POLR3G, PON3, POP1, POTEB, PPARG, PPAT, PPDPF, PPIC, PPM1H, PPM1L, PPOX, PPP1R12B, PPP1R14C, PRB2, PRCC, PRDM2, PRDX1, PRELID3A, PRIM1, PRKAB2, PRKACA, PRKAR2B, PRKCD, PRKD1, PROCR, PROM2, PRR15L, PRRC2C, PRRG4, PRSS22, PRSS23, PRSS8, PSAP, PSAT1, PSCA, PSEN2, PSG4, PSG6, PSG8, PSG9, PSMC3, PTGER4, PTGFR, PTGS1, PTGS2, PTPRF, PTPRG, PTPRK, PTPRM, PTPRN2, PTPRO, PTX3, PUS7, PXMP4, PYCR2, PYGL, PYHIN1, QRFPR, RAB11FIP1, RAB11FIP4, RAB15, RAB24, RAB25, RAB38, RAB4A, RAB5IF, RAB7B, RABAC1, RANBP17, RARB, RARRES1, RASA3, RASA4, RASGEF1B, RASSF7, RASSF8, RBMS3, RCOR3, RDH10, REEP5, RELB, RGS11, RGS16, RGS17, RGS2, RHBDL2, RHOBTB3, RHOU, RHOV, RHPN2, RIDA, RIN2, RIPK4, RIPOR2, RNASE4, RND3, RNF103, RNF115, RNF150, RNF2, RORC, RPGR, RPL22L1, RPS27, RRM2, RRP15, RTKN2, RTN1, RTP4, RUMY1, S100A2, S100A3, S100A4, S100A6, S100A7, S100A8, S100A9, S100P, S1PR3, S1PR5, SAA1, SAA2, SAA4, SACK1A, SAMD9, SAMD9L, SAMSN1, SAT1, SCD5, SCEL, SCGB1A1, SCGB2A1, SCNN1A, SCPEP1, SCRN1, SDC4, SDCBP, SDR16C5, SDS, SDSL, SEC13, SEC14L2, SEC31B, SELENOP, SEMA3B, SEMA3C, SEMA6D, SERPINA3, SERPINA5, SERPINB1, SERPINB2, SERPINB3, SERPINB4, SERPINE1, SERPINE2, SERTAD4, SEZ6L2, SFTPD, SGCE, SGK1, SGPP2, SH2D2A, SH2D5, SH3BGRL2, SH3GLB2, SH3KBP1, SH3PXD2A, SH3RF1, SH3TC2, SHB, SHC1, SHLD2, SIPA1L2, SIRPA, SLAMF7, SLC11A2, SLC12A7, SLC16A1, SLC16A3, SLC16A5, SLC1A1, SLC20A1, SLC22A23, SLC25A37, SLC26A11, SLC26A2, SLC26A6, SLC27A2, SLC29A3, SLC2A1, SLC2A12, SLC2A9, SLC39A11, SLC39A14, SLC39A2, SLC39A8, SLC43A2, SLC44A2, SLC45A3, SLC45A4, SLC4A11, SLC5A3, SLC66A2, SLC6A14, SLC6A15, SLC7A2, SLC9A8, SLC9A9, SLCO4A1, SLIT2, SLPI, SMPD3, SMPDL3B, SMYD2, SMYD3, SNAI1, SNCA, SNCAIP, SNN, SNRPE, SNRPF, SNX10, SNX5, SOAT1, SOCS2, SOCS3, SOD2, SORBS1, SORCS2, SOX4, SOX9, SPC25, SPINT1, SPRED1, SPRED2, SPRR1B, SPRR3, SPRTN, SPRY1, SPRY2, SPRY4, SPTSSB, SPX, SRD5A1, SRPX, SRPX2, SRSF5, SSBP2, ST14, ST3GAL6, ST6GAL1, ST6GALNAC5, ST8SIA1, STAMBPL1, STARD13, STBD1, STEAP1, STEAP4, STIP1, STK38, STK39, STRA6, STRBP, STRIP2, STS, STX2, STYK1, SULF1, SULF2, SUMO3, SUPT3H, SVEP1, SYNE2, SYNE3, SYNE4, SYNGR2, SYNM, SYTL2, SYTL4, SYTL5, TACC2, TACSTD2, TAF1A, TAFA2, TALDO1, TAP1, TATDN3, TBC1D3, TBCE, TCEAL3, TCEAL6, TCF15, TCN1, TDRD10, TDRD9, TENT5B, TEP1, TESMIN, TFB2M, TFPI2, TG, TGFA, TGFB2, TGFBR1, TGFBR3, TGM5, THAP2, THBD, THBS3, THEM4, THEMIS2, THSD1, TIGAR, TIMP1, TIMP3, TINAGL1, TIPRL, TK1, TLE2, TLR1, TLR2, TLR3, TLR6, TM4SF1, TM9SF4, TMBIM1, TMBIM6, TMC2, TMC4, TMC6, TMEM100, TMEM125, TMEM132A, TMEM140, TMEM156, TMEM165, TMEM217, TMEM38A, TMEM40, TMEM47, TMEM54, TMEM59, TMEM87A, TMEM97, TMEM98, TMPRSS4, TMSB4X, TMT1A, TMTC1, TNFAIP2, TNFAIP3, TNFAIP6, TNFRSF6B, TNFSF10, TNS1, TOB1, TOM1, TOM1L2, TP53I11, TP53INP1, TP53INP2, TPK1, TPM4, TPRG1, TRAF3IP3, TRAF5, TRAK2, TRAM1, TRIB1, TRIB3, TRIM2, TRIM22, TRMT6, TRMT9B, TRPM4, TRPV4, TSEN15, TSPAN1, TSPAN4, TSPAN5, TSPAN6, TUBA4A, TUT7, TWIST1, TWIST2, TXLNG, TXNRD1, UAP1, UBA7, UBAP2L, UBB, UBD, UBE2E1, UBE2M, UBE2T, UBTD1, UCHL5, UCK2, UHMK1, UHRF1, ULBP2, ULK1, UNC13D, UNC5B, URB2, USP34, UTP25, VAMP4, VAMP5, VASN, VAV3, VCAN, VGLL1, VGLL3, VILL, VIM, VLDLR, VNN1, VPS13B, VPS37B, VSIR, VSNL1, VSTM2L, VTCN1, VWA1, VWCE, WASF3, WDR12, WDR19, WDR3, WFDC2, WIPI1, WLS, WNT10A, WNT4, WNT5B, WTAP, XKR3, XPR1, YKT6, YOD1, YPEL2, YWHAB, ZBED2, ZC3H12A, ZDHHC11, ZEB2, ZFP36L2, ZMYM6, ZMYND8, ZNF107, ZNF160, ZNF211, ZNF22, ZNF222, ZNF226, ZNF239, ZNF253, ZNF254, ZNF256, ZNF302, ZNF311, ZNF365, ZNF429, ZNF519, ZNF541, ZNF606, ZNF608, ZNF695, ZNF711, ZNF92, ZNFX1, ZSCAN31
Column: 1476-4598-12-90-S1.xls-TopTable_MA2_BS_max_abs_lfc__1-Unnamed_2
Caption: Cigarette smoke extract (CSE) was prepared weekly by burning 2 complete 1R**3**  Additional file 1: Table S1Summary of the results of the gene expression microarray analysis. Probes showing a difference in gene expression of 2-folds or more in at least one clone are shown. The complete data is available in the GEO database under accession number GSE42668  Click here for file

Genes (542): AATF, ABCA1, ABCG2, ABO, ACADL, ACER1, ADAM12, ADAM33, ADAMTS10, ADAMTSL3, ADCK1, ADCY1, ADCY9, AFF2, AGAP1, AIP, AKIP1, ALDH1A2, ALKAL1, ALX4, AMOT, ANKRD42, ANKRD7, ANKRD9, AP3B2, APH1B, APOC4, AR, ARHGEF25, ARL8A, ARMC3, ARSD, ASCL1, ASS1, ASTE1, ATP10A, ATP1B2, ATP2A3, ATP5MC2, ATRN, AUH, B3GALNT1, BAIAP3, BARHL2, BBS4, BCAP31, BCOR, BLVRA, BMERB1, BMP3, BSN, BTG4, C18orf54, C1QL1, CA13, CACNA1G, CACNG6, CADPS, CALCA, CBARP, CCDC3, CCND2, CCNJ, CD83, CD8A, CDH15, CDK10, CDK5R2, CDKL2, CDKN1C, CDO1, CEMIP, CFTR, CGNL1, CHAF1B, CHFR, CHODL, CHRNA4, CHRNA5, CHST1, CKB, CLCN6, CLDN1, CLDN18, CLSTN3, CNIH3, CNKSR2, CNMD, CNN3, CNRIP1, COL11A2, COL14A1, COL5A1, COL6A2, COL7A1, COL9A3, CORIN, CPNE9, CPQ, CPXM1, CR1, CRABP1, CRAMP1, CRAT, CRB3, CRIM1, CRIP1, CRISP2, CRYGD, CTF1, CTNNA2, CTPS1, CTSK, CUL7, CXCL5, CYP2W1, CYP7B1, CYTL1, DCTD, DDAH1, DEGS2, DES, DGAT1, DHX8, DIRAS3, DKK2, DLK1, DLK2, DLX5, DNAH17, DNAH9, DNM3, DNTTIP2, DPM2, DPYSL4, DPYSL5, DRC4, DRD2, DRD5, DST, DTX1, DUSP8, DVL3, DZIP1, EBF3, EFCC1, EFNB1, EFS, EIF1B, EIF3L, ELANE, ELL2, ELOVL3, EML2, ENO2, ENPEP, EPHA3, EPHX4, EPO, ERGIC3, ESR1, ESR2, FAM107B, FAM20A, FBP2, FBXO39, FCN2, FEZF2, FFAR1, FFAR2, FGF11, FGF6, FLII, FLT3, FMNL1, FOXE3, FTH1, FUBP1, FXYD6, FZD10, GAB1, GABBR2, GABRA4, GALNT12, GALR1, GAMT, GATA4, GATA5, GDNF, GHSR, GIMAP7, GLMP, GNE, GPC2, GPM6B, GPR101, GPR153, GPR17, GPR176, GPR6, GPR83, GPRASP3, GRB2, GRIA2, GRIN2B, GRIN2C, GRIN3A, GRM3, GRM6, GRM7, GSC, GSC2, GSTP1, GSX2, H3C12, H4C9, HHEX, HHIP, HNRNPL, HOXB1, HOXB4, HOXB8, HOXC12, HOXD11, HOXD13, HPCA, HTR1E, HTR6, IGFBP5, IL17D, IL17RC, IL27RA, ILRUN, IZUMO2, JAKMIP1, KANK3, KCNB1, KCNC2, KCNC3, KCNG3, KCNH3, KCNJ11, KCNK9, KCNS2, KCNS3, KLF11, KLF15, KLF8, KLHL1, KLHL21, KRR1, KRTCAP2, L3MBTL4, LAMA1, LDHC, LEP, LGI3, LHFPL2, LHFPL5, LHX4, LILRA5, LONRF3, LRFN5, LRRTM1, LTBP3, LZTS1, MAGED1, MAGED4, MAMDC2, MAPK12, MAPKAPK2, MC1R, MCM10, MCOLN3, ME3, MEGF10, MGMT, MICALL2, MLC1, MLXIPL, MMAA, MMP25, MOB3A, MOSPD3, MPIG6B, MPP2, MRPS21, MT1F, MTARC2, MTMR1, MTNR1A, MUC1, MYB, MYO1B, MYO3A, MYOD1, NAALAD2, NAGS, NAP1L3, NAV1, NELL1, NETO1, NETO2, NEUROD1, NEUROG1, NFATC1, NFYC, NID2, NKAIN4, NLRP5, NMBR, NME4, NME5, NMUR1, NPAS3, NPB, NPBWR1, NPPB, NPTX2, NPY5R, NQO2, NR2E1, NRSN1, NRSN2, NSD3, NT5C, NTN4, NUDT12, NUP58, OAF, OCLN, OGT, OR2L13, ORMDL3, OSR1, P2RX5, P4HA3, PAGE2, PAIP1, PAQR9, PARD3, PARD6G, PAX6, PAX7, PCDHA13, PCSK9, PDE10A, PDIA2, PDZD4, PER2, PEX10, PEX11G, PGR, PHOX2A, PHTF1, PHYHIPL, PIP5KL1, PKDREJ, PLA2G15, PLA2G6, PLAAT1, PLAGL1, PLAU, PLIN2, PLPP2, PLPPR4, PMM1, PODXL, POLE4, POLR3H, POU3F2, POU3F4, PPP1R36, PPP1R9A, PRELID1, PRKCB, PRLHR, PRRT1, PRXL2A, PSKH2, PTGDR, PTH2R, PTPN18, PTPRO, PTPRT, PXDN, PYGM, PYY, RAB31, RAI14, RARB, RARRES2, RASD2, RASIP1, RASSF1, RBM15B, RBP1, REM1, RHOJ, RLN1, RLN2, RNF114, RNF182, RNH1, ROPN1L, ROR2, RORA, RPP25, RPRM, RPS6KL1, RRAGD, RSPO2, RTN4, RUNX3, RXFP3, RYR2, SCN4A, SCNN1B, SEC22A, SEMA3B, SERPINE2, SFRP2, SFRP4, SFRP5, SHANK1, SIRAL2, SLC11A2, SLC16A11, SLC16A6, SLC19A3, SLC1A2, SLC26A5, SLC28A2, SLC2A10, SLC2A14, SLC2A6, SLC35F3, SLC7A10, SLC7A8, SLCO3A1, SLCO5A1, SLITRK2, SMOC2, SMS, SMYD4, SNAI1, SNCB, SNPH, SNRPN, SNX21, SORCS1, SOX14, SOX17, SOX2, SOX3, SOX5, SOX8, SPINK2, SRD5A2, SSTR1, ST6GALNAC3, STAR, STRN3, STX1B, SULT2B1, SULT4A1, SUMO3, SYCP1, SYNGR3, SYNM, SYT7, TACC3, TACR3, TAMALIN, TBPL2, TBX2, TBXT, TDRD5, TERT, TET1, TLX2, TMEM106A, TMEM11, TMEM121B, TMEM176A, TMEM204, TMEM25, TMEM35A, TMOD2, TNFRSF13C, TNFRSF18, TOM1L1, TOMM20L, TP53I3, TRAM1L1, TRIM17, TRIM36, TRIM58, TRPC6, TSC2, TSPAN33, TSSK3, UBALD1, UBXN2A, UCN, ULBP1, USP29, VDR, VIPR1, VMO1, VSTM2L, VSX1, VWA1, VWCE, WHR1, WRN, WT1, XAF1, XRCC3, ZBTB8A, ZFP82, ZIC1, ZMYND15, ZNF135, ZNF256, ZNF322, ZNF354C, ZNF385D, ZNF48, ZNF488, ZNF501, ZNF513, ZNF546, ZNF580, ZNF596, ZNF606, ZNF625, ZNF688, ZNF70, ZPBP2, ZSCAN10, ZSCAN18
Column: 1476-4598-12-90-S2.xls-CpG_probes_with_delta_beta_0_2-Unnamed_7
Caption: Two clones, designated SC**1**  Additional file 2: Table S2Summary of the results of the gene methylation microarray analysis. Probes showing an increase in beta-value of 0.2 or more in CSE-treated MCF10A cells are shown. The complete data is available in the GEO database under accession number GSE42668  Click here for file

Paper: PMC3750372
